Paper: PMC4029070 (part 3 of 3)
Source: Rummagene, which extracts columns of genes from supplementary tables. Genes are given as human symbols even where the study used another organism, and not in the table's order.

Column: 1471-2164-15-181-S7.XLSX-bta-miR-2339_target_genes-bta-miR-2339_target_genes_222_highly_predicted_genes
Genes (219): ABCA1, ABI2, ACR, ADGRL2, AGTR2, ARCN1, ARFIP2, ARL3, ARPC4, ATP1B4, ATP6V1A, ATXN1, BICD2, C11orf87, C17orf100, C1GALT1, C1orf162, C5orf24, C6orf132, CCSAP, CD200, CDC42SE2, CDK19, CELF1, CEP350, CHD6, CLK4, CNBP, CNKSR2, CNTD1, CORO2A, CSNK2A1, CTDSPL2, CTNND1, CYP2C18, DAZAP2, DCAF12, DCTN3, DDX6, DNAH11, DPP3, DRD1, DRP2, DSC3, DTX3, EAF1, EDA, EEF1A2, EFNB2, EFNB3, ELL2, ELMOD1, ETV6, EYA3, EZH1, FAM168B, FAM8A1, FASLG, FAXC, FBXL20, FBXO33, FGF9, FOXI1, FRMD4A, GABRE, GDE1, GDNF, GFM1, GK5, GPM6B, GRAMD1C, GRM6, GSTA4, GYPA, H2AZ1, HCAR1, HELZ, HIF1AN, HUNK, IGF1R, IGF2BP1, IGSF3, IQCJ-SCHIP1, IRF1, ITSN1, JADE2, KCNAB1, KCNMA1, KLHL15, LEP, LHX1, LRP6, LRPPRC, LRRC8A, MAP1B, MBOAT1, MDGA1, MID2, MIPOL1, MS4A3, MUL1, MYO7A, MYRIP, N4BP2L1, NALCN, NAV2, NEXMIF, NFASC, NFAT5, NKD1, NMT1, NOD2, NOX1, NR3C1, NSD3, NSFL1C, NUMBL, NWD1, ONECUT2, ORC4, OTUD3, PALM2AKAP2, PAPOLG, PARVA, PDZD2, PEG10, PEMT, PHACTR2, PHC1, PHC3, PHF21A, PIK3R3, PLCXD3, POLR3H, POU2F2, PPP1R15B, PPP2R2A, PPP3R1, PRKAG2, PTPRE, PURA, RAB39B, RAB6A, RASA1, RIMKLB, RIOX2, RTEL1, SAMD4A, SCAI, SCHIP1, SCRN1, SDR42E1, SETD7, SH3TC2, SIK3, SLC16A10, SLC18A2, SLC25A22, SLC25A36, SLC35E1, SLC4A4, SLC7A1, SMAD5, SMARCAD1, SMG7, SMYD4, SOX12, SOX6, SP7, SPATA2, SPATA32, SRF, STBD1, STK17B, STK24, STK4, STMN4, STRN, STX1A, SV2A, SYNGR1, TANC2, TASOR, TCF19, TFAP2B, TLK2, TMEM158, TMOD2, TNPO1, TNS3, TOMM20, TOX4, TRAF3, TRIM27, TRIM66, TRMT112, TSPAN5, TSTD2, TTC4, TTC9, TXNDC15, TYW5, UBE2Z, UBN1, USP34, VAPB, VAT1L, VCL, WIPF2, WWC1, YLPM1, YRDC, YWHAG, ZBTB7C, ZCCHC4, ZNF10, ZNF644, ZNF793, ZNFX1

Column: 1471-2164-15-181-S7.XLSX-bta-miR-499-5p_target_genes-bta-miR-499-5p_target_genes_296_highly_predicted_genes
Genes (294): AAK1, ABHD17B, ACBD5, AEBP2, AHCYL1, AHI1, AKAP5, AMOT, ANKRD13C, ANKRD40, ANO6, AP3S1, APC, ARGLU1, ARHGAP32, ARID2, ARID5B, ASB7, ASNS, ATG7, ATP10B, ATRN, BACE2, BCL11B, BHLHE41, BLTP3A, BNC2, BTG1, C2CD2, CACNB2, CBX1, CCDC175, CDCA4, CDH2, CDH4, CDK13, CDK14, CDKN1A, CELF1, CELF2, CEMIP2, CHD9, CISD2, CLDN11, CLYBL, CMIP, CNOT6L, CNTNAP2, COL19A1, COL4A3, COMT, CPSF2, CPSF6, CSNK1D, CSNK1G1, CSRNP3, CUX1, DCAF12, DCC, DCUN1D5, DDX3X, DDX5, DELE1, DENND4C, DLD, DNAL1, DNM1L, DSG2, DYNLT1, DYRK2, E2F1, E2F3, EBF1, EDNRB, EEA1, EEF1A1, EFNB1, EIF4E3, EIF4G2, EIF5, EMC7, EML4, ENAH, EPB41L2, EPHA5, EPM2AIP1, ERRFI1, ETS1, EVL, EYA4, FAM110B, FAM131B, FAM168A, FAM168B, FAM199X, FAM222B, FAM76A, FARP1, FBXL20, FEM1C, FGF2, FKBP5, FNBP4, FNDC3A, FNIP1, FOXO4, FOXP2, FZD4, FZD8, GATA4, GLYR1, GMFB, GPBP1, GPC6, GXYLT1, H2AZ1, H3-3B, HIC2, HLCS, HNRNPA2B1, HNRNPC, HOOK3, HP1BP3, IFFO2, IKZF2, ILF3, INO80, IRF2BPL, IRS2, JADE1, JPH1, KCNN3, KDM7A, KIF3C, KIF5B, KLHL42, KPNA3, LCOR, LETMD1, LHFPL2, LIMS1, LIN28B, LIN7C, LMCD1, LMNB2, LMX1A, LRCH2, LRP6, LRRC8C, LRRTM1, MACROH2A1, MAMDC2, MAPK6, MARCKS, MAST4, MED13, MEIS1, MEIS3, MICOS10, MTDH, MTX3, MYCBP, MYEF2, MYH10, NAP1L1, NAV2, NCKAP5, NOCT, NOL4L, NOVA1, NRIP1, OSBP, OSBPL1A, P4HA1, PABIR1, PABPC4, PAPOLG, PARP9, PCDH7, PDCD4, PECAM1, PEDS1-UBE2V1, PFN2, PGAP1, PHLDA2, PIM1, PIP5K1C, PLPP3, POGZ, POLB, PPM1D, PPP3CA, PPP3CB, PRKAA2, PRKAR1A, PSD3, PTAR1, PTBP2, PTBP3, PTCH1, PTGDR, PTP4A1, PTPDC1, PTPRG, PURB, QKI, RAB5C, RAB8B, RANBP9, RBM12, RBMS3, RCN2, REEP1, RFX7, RIMS1, RNF145, RNF220, RNF44, RRAGB, RRP1B, RSBN1, SATB1, SCN2B, SCN4A, SCRN1, SDC2, SH3GLB1, SH3KBP1, SHISA6, SINHCAF, SIX1, SLC12A2, SLC24A2, SLC30A4, SLC35A4, SLC39A10, SLC66A3, SNRK, SNX13, SORL1, SOS2, SOX5, SOX6, SPAST, SPIRE1, SPRED1, SRCIN1, SRGAP2, STAU2, STRIP2, SYAP1, SYT1, TACC1, TANC1, TBC1D22B, TBC1D25, TBC1D4, TCF12, TCFL5, TESK2, TMBIM6, TNFSF10, TOP1, TRDMT1, TRERF1, TRIL, TRIM13, TSHZ2, TTPAL, UBE2N, UBE2V1, UBE2V2, UBN1, UBN2, USF3, USO1, USP24, USP47, USP53, VAV3, VCPIP1, WAC, WTAP, YIPF6, ZCCHC14, ZDHHC2, ZEB2, ZIC3, ZMYM2, ZNF24, ZNF518B, ZNRF2, ZSWIM5, ZSWIM6

Column: 1471-2164-15-181-S7.XLSX-bta-miR-148a_target_genes-bta-miR-148a_target_genes_633_highly_predicted_genes
Genes (627): ABCA1, ABCD3, ABL2, ABTB3, ACVR1, ACVR2B, ADAM17, ADAMTS15, ADAMTS18, ADAMTS19, ADAMTS5, ADCY2, ADGRB3, ADGRF5, AGFG1, AGO1, AGO4, AHDC1, AKAP1, AKAP7, ALCAM, AMER1, AMMECR1, ANK2, ANKRD13A, ANKRD52, AP1G1, AP4E1, AQP11, AQP4, ARF4, ARFIP1, ARHGAP20, ARHGAP21, ARHGEF12, ARHGEF17, ARID3A, ARK2C, ARK2N, ARL6IP1, ARL8B, ARRDC3, ASPH, ASPNAT, ATG14, ATP11A, ATP1A2, ATP2A2, ATP2B4, ATP6AP2, ATP7A, ATP8A1, ATXN1, ATXN7L1, B4GALT2, B4GALT5, B4GALT6, BACH2, BAHCC1, BAZ2A, BAZ2B, BCL11A, BCL2L11, BCL2L2, BCL7A, BCL7B, BCLAF3, BHLHE41, BMP3, BNIP5, BRPF1, BRWD3, BTBD3, C12orf76, C1GALT1, C2orf68, C6orf136, CABP7, CADM1, CAMK2A, CAND1, CANX, CASZ1, CAV2, CBLL1, CBX5, CCDC6, CCDC71, CCDC85A, CCKBR, CCT6A, CDC14A, CDC25B, CDK13, CDK19, CDK5R1, CDK6, CDK8, CDKN1B, CEBPG, CEP63, CERS6, CHD1, CHD7, CHD9, CHMP4B, CHRNB2, CHST1, CIITA, CLCN6, CLOCK, CNN1, CNOT6, CNR1, CNTN4, COG5, COL2A1, COL4A1, COL6A3, CPD, CPEB4, CPLX3, CPT1A, CREB3L2, CRTC3, CS, CSF1, CTSA, CTTNBP2NL, CUL5, CUX1, CYB5R4, CYTH3, DCK, DCP1A, DCP2, DCUN1D4, DDAH1, DDHD2, DDX6, DEDD, DENND4C, DHRS13, DICER1, DLGAP1, DLL4, DMPK, DMRTA2, DMXL1, DNAJB12, DNAJB4, DNAJC16, DNAJC18, DNMT1, DOCK6, DPP9, DSC2, DSTYK, DUSP8, DYNLL2, DYRK1A, DYRK1B, E2F3, E2F7, EFNB2, EGR3, EIF4E3, ELAPOR2, ELAVL2, ELF5, ELMO1, EML6, EMX2, EOGT, EPAS1, EPB41L1, EPB41L5, EPHA8, EPN2, EPS15, ERBB3, ERLIN1, ERMP1, ERRFI1, ESR1, ESRRG, ETNK1, ETV1, EXTL3, EYA3, F3, FAM168B, FAM184A, FAM234A, FAM43A, FAM81A, FBN1, FBN3, FBXL19, FBXO11, FBXO28, FBXO33, FEZ2, FLOT2, FMNL3, FMR1, FOSB, FOXF1, FOXK2, FRYL, FUT9, FXR1, GADD45A, GAP43, GAPVD1, GAS1, GATAD2B, GDF6, GGA2, GLRX5, GMFB, GOLT1B, GPATCH8, GPCPD1, GPR137C, GPRC5B, GTF2H1, HBS1L, HDGF, HECW2, HHEX, HIF1AN, HLF, HMGA2, HMGB3, HOMER1, HOXC8, HSPA4L, IGDCC4, IGF1, IKZF1, IL6ST, INHBB, INO80, INVS, IPO5, ISM1, ITGA11, ITGA5, ITGA9, ITGB8, ITPK1, ITSN2, JARID2, JMY, JPH3, KAT7, KCNH1, KCNQ4, KCNQ5, KDM6B, KDM7A, KIAA0232, KIAA1217, KIAA1549, KIT, KLC2, KLF4, KLF5, KLF6, KLHL18, KLHL5, KMT2A, KPNA1, KPNA4, LAMA4, LBR, LCOR, LDLR, LEPROTL1, LIMD2, LIN28A, LMAN1, LMTK2, LRCH1, LRFN1, LRP2, LRP4, LRP8, LRRC41, LTBP1, LYSMD1, LYSMD2, LYSMD3, MACIR, MACROH2A1, MAF, MAF1, MAFB, MAFG, MAGI1, MAP1B, MAP3K2, MAP3K4, MAP3K9, MBOAT2, MDFIC, MDGA2, MDM4, MED1, MED12L, MEOX2, MET, MEX3C, MGAT4A, MIER1, MIGA2, MITF, MLEC, MLLT10, MLLT6, MMD, MMP15, MNT, MOB1B, MOSMO, MOSPD1, MPP2, MPPED2, MPRIP, MRAS, MRPS25, MTA2, MTCL1, MTF1, MTMR1, MTMR10, MTMR12, MTMR14, MTMR6, MTMR9, MTSS2, MXD1, MYBL1, NAA15, NAB1, NAP1L1, NAT14, NCAM1, NCEH1, NCKIPSD, NCOA1, NCS1, NDP, NEURL1B, NEURL4, NEUROD1, NFAT5, NFIX, NFYA, NHS, NLK, NOG, NOL4, NOL4L, NOVA1, NPEPL1, NPTN, NPTX1, NPTX2, NRARP, NRAS, NRP1, NSD1, NSD2, NT5C3A, OBI1, OSBPL11, OTUD4, OTX2, OXSR1, PATL1, PBXIP1, PCYT1B, PDE4D, PDE5A, PDIA3, PDK1, PDK4, PHACTR2, PHAX, PHC3, PHF20, PHF3, PHIP, PI4KA, PIGA, PIK3C2A, PIK3R3, PITPNM2, PLAA, PLP1, PLPP3, PNPLA6, PNRC2, PODXL, POU3F2, PPARD, PPARGC1A, PPARGC1B, PPP1CB, PPP1R10, PPP1R12A, PPP1R9A, PPP1R9B, PPP6R1, PRDM15, PREX1, PRICKLE2, PRKAA1, PRKAG2, PRNP, PRR5L, PRRG1, PSEN1, PTCD3, PTEN, PTGES3, PTGR3, PTGS1, PTPN14, PTPRD, PTPRM, QKI, RAB12, RAB14, RAB24, RAB34, RAB35, RALBP1, RALGAPB, RASAL1, RASSF8, RBFOX2, RBM24, RC3H1, RCC2, RELCH, RGMA, RICTOR, RLIM, RMND5A, RNF144B, RNF38, RNF44, RNPEPL1, ROBO1, ROBO2, ROCK1, RORA, RSBN1L, RUBCN, RUNX1T1, S1PR1, SAMTOR, SBF2, SBNO1, SCAF11, SCAP, SCML2, SECISBP2L, SELENOT, SENP5, SERBP1, SERPINE1, SESTD1, SFMBT1, SH2B3, SH3PXD2A, SH3TC2, SIK1, SIMC1, SIRT7, SIX4, SKIDA1, SKP1, SLC13A2, SLC16A6, SLC24A4, SLC25A44, SLC2A1, SLC2A3, SLC5A3, SLC7A11, SLC7A5, SLF2, SMAD2, SMAD5, SMARCD1, SMIM12, SMS, SNAP91, SNAPIN, SNN, SNPH, SNRK, SNX27, SOBP, SOCS3, SOS1, SOS2, SOX11, SOX5, SPIN1, SPIRE1, SPRY3, SPRYD7, SPTY2D1, SRPK2, SSR1, ST18, ST8SIA3, STARD13, STK38L, STT3A, STX11, STX3, STXBP5L, SUDS3, SULF1, SYNCRIP, SYNJ1, SYT1, SYT2, SYT4, SZRD1, TAF4, TAF4B, TANC1, TBC1D5, TBL1XR1, TCF4, TEAD1, TENT2, TET2, TFDP2, TFRC, TGFA, TGFB2, TGIF2, TIGD5, TMED7, TMEM127, TMEM266, TMEM54, TMEM63B, TMEM9B, TMSB10, TMSB4X, TNFRSF1B, TNPO1, TNPO3, TNRC6A, TNRC6B, TNRC6C, TNXB, TOMM70, TPP1, TRAK1, TRIM3, TRPS1, TSPAN18, TSPOAP1, TSPYL1, TXLNG, TXNIP, UBAP2L, UBE2D1, UBE2D3, UBE2W, UBN2, UBXN1, UCP3, UHMK1, UHRF1, ULK3, USP12, USP32, USP33, USP47, USP48, USP6, VANGL1, VASH2, VAV2, VCF1, WASHC2A, WASHC2C, WASL, WDR20, WDR47, WNT1, WNT10B, XPO4, YPEL3, YTHDC1, YTHDC2, YWHAB, ZBED4, ZBTB18, ZBTB44, ZBTB7A, ZBTB8A, ZC3H12C, ZCCHC2, ZDHHC17, ZDHHC7, ZFHX3, ZFPM2, ZFYVE26, ZHX3, ZNF217, ZNF274, ZNF618, ZNF704, ZNF784, ZNRF1

Column: 1471-2164-15-181-S7.XLSX-bta-miR-24-3p_target_genes-bta-miR-24-3p_target_genes_631_highly_predicted_genes
Genes (624): AAK1, AAMP, AARS2, ABCB9, ABRAXAS2, ACAN, ACER3, ACSL6, ACVR1B, ACVR1C, ADAM19, ADAMTS14, ADAMTS15, ADCY9, ADCYAP1R1, ADD2, ADD3, ADM, ADORA1, AGPAT1, AGPAT3, AGPS, AIF1L, AMER3, AMMECR1, AMOTL2, ANGEL1, ANGPT4, ANK3, ANKRD52, APBA1, APPL2, AREL1, ARHGAP19, ARHGAP26, ARHGAP31, ARHGAP39, ARHGAP44, ARID2, ARID5B, ARK2C, ARSA, ARSB, ASB4, ATAD2B, ATG4A, ATP1B2, ATP2B1, ATP6V0A2, ATXN7L3, AVL9, AXL, B3GALT5, BBC3, BCL2L11, BCL2L2, BHLHE22, BMF, BMPR1B, BMPR2, BNIP3L, BSN, C12orf43, C6orf47, C8orf58, CABP7, CACHD1, CACNA1E, CALCR, CAMK2B, CAMK2D, CARD10, CASTOR1, CBX5, CCDC117, CCDC32, CCN4, CCNI, CCNI2, CCT3, CD164L2, CD28, CDKN1B, CDKN1C, CDV3, CDX2, CELA1, CELF2, CEP120, CFLAR, CHD5, CHI3L1, CHIC1, CHMP7, CITED4, CLCN2, CLCN3, CLCN5, CLCN6, CLSPN, CLTCL1, CMTM3, CMTM4, CNOT6, COL11A2, CRAT, CREBL2, CRY2, CSK, CSNK1G1, CSRNP2, CTNNBIP1, CUX1, CXADR, DAGLA, DAZAP1, DBNL, DCAF11, DCAF16, DCANP1, DCBLD2, DCHS1, DCLK3, DCUN1D5, DEDD, DENND10, DENND4B, DIAPH1, DLC1, DLGAP4, DLL1, DMRTA2, DNAJB12, DNAL4, DND1, DUSP16, DUSP8, DVL3, DYRK2, EBF3, EDA, EDAR, EFCAB14, EIF5, ELL, ELP5, EML3, EML4, EML6, EMX1, ENTPD6, ENTPD7, EPB41L1, EPHA8, ERBB3, ETNK1, EXOC5, EXOG, EYA4, FAM107B, FAM117B, FAM120C, FAM161A, FAM167A, FAM168B, FAM20B, FAM78B, FBLN1, FBXL19, FBXW4, FCGRT, FERMT1, FGD6, FGF11, FGFR3, FNDC5, FREM2, FRS2, FSCN1, FST, FSTL4, FURIN, FUT9, FYB2, FZD5, GAB2, GABPA, GABRA4, GAD1, GAL3ST3, GARRE1, GAS7, GBA2, GCNA, GDF11, GFPT1, GGA1, GIGYF1, GIT1, GK5, GNE, GPR155, GPR173, GPR68, GRIA3, GRIK3, GRIN1, GRIP1, GSK3B, GTPBP1, GUCD1, H1-10, H2AX, HEATR5B, HEG1, HIC1, HIC2, HIF1AN, HIP1R, HNF1B, HRH1, HTRA3, ICA1L, IFFO2, IFNG, IGF2BP1, IGFBP5, IL1A, IL1R1, IL2RB, INAVA, ING5, INPP5B, INSIG1, IPMK, IQGAP1, IRF1, ITGA3, KCMF1, KCNA6, KCNIP1, KCNJ2, KCNK2, KCNQ3, KCTD21, KDM5C, KIAA0930, KIAA1549L, KIF21B, KIF9, KLF6, KLF8, KLHL1, KLHL15, KLHL24, KLHL3, KLHL35, KMT5C, KPNA3, KPNA4, KRTAP2-1, KRTAP6-3, KSR2, LALBA, LAMC1, LARP1, LBR, LHFPL2, LIMD1, LIMD2, LIMK2, LIPT2, LMBR1L, LMNB2, LMTK2, LOX, LPP, LRFN2, LURAP1, LYPLA2, LYRM1, MAFG, MAGI1, MAPK14, MAPK7, MAPKBP1, MARCKSL1, MARK4, MAST3, MATCAP1, MATN3, MATR3, MBD6, MBNL3, MBOAT1, MBOAT7, MBTPS2, MCC, MCTP2, MEF2A, MEIS2, MEN1, MEOX1, MEX3A, MGAT4A, MIA3, MIDN, MIMS2, MIX23, MLEC, MMAB, MMP14, MMP24, MNT, MOB3C, MOCS1, MPDU1, MPI, MRC2, MRTFB, MSI1, MTF1, MTHFR, MTMR14, MTMR3, MXI1, MXRA7, MYPN, NAIF1, NAV2, NCALD, NCAN, NCKAP5L, NCOA1, NDRG4, NDST1, NDST3, NDUFAF4, NECTIN2, NEDD4L, NEFM, NEK4, NEK6, NEK9, NEMP1, NEMP2, NET1, NEUROD2, NFASC, NFAT5, NFIX, NFXL1, NHERF1, NID1, NIPSNAP1, NLK, NLN, NOL4L, NOS1, NPAT, NR1D1, NR5A1, NREP, NRP1, NRP2, NSD2, NUP210, OGT, OTUD5, PADI1, PAK4, PAQR3, PCBP2, PCDH10, PCDH17, PDGFRA, PDGFRB, PDXK, PEA15, PEDS1, PELI3, PER1, PER2, PEX19, PGGT1B, PGM3, PHC1, PHF20, PHF23, PHLPP2, PIANP, PIGK, PIGS, PIK3R3, PIM1, PITPNM3, PKDCC, PLAG1, PLCL2, PLEKHA8, PLEKHH2, PLEKHO2, PLK3, PLOD2, PMEPA1, PML, PNPO, POGZ, POLR3D, POPDC1, PPARA, PPIL6, PPM1D, PRDM1, PRDX6, PRKCA, PRKCH, PRKD3, PRKRIP1, PRSS8, PSKH1, PTDSS2, PTGER4, PTGFRN, PTPN9, PTPRD, PTPRF, PURA, PURB, PXK, RAB3IL1, RAB4B, RAB5B, RAB5C, RAB8A, RALA, RANBP10, RAP1A, RAP1B, RAP2A, RAP2C, RARG, RASA1, RAVER2, RBBP4, RBL1, RBM27, RBM41, RECQL5, REEP1, REEP2, REPS2, RER1, RGL2, RHBDL1, RIMS2, RIMS4, RLIM, RNASEH2C, RNF11, RNF138, RNF2, RNF40, RNF8, RPP25, RPP25L, RUBCN, S1PR1, SBF2, SBK1, SCAMP5, SCARA3, SCML1, SCML2, SCRT2, SECISBP2, SELENON, SEMA4A, SEMA4B, SEMA4G, SEMA5A, SEMA6A, SEMA6C, SERTAD1, SESN1, SFXN5, SH2D2A, SH3PXD2A, SHISAL1, SIAH3, SIRPA, SIRT2, SKIDA1, SLC12A6, SLC16A2, SLC19A2, SLC41A1, SLC5A4, SMAGP, SMG6, SMYD5, SNCAIP, SNN, SNTB1, SNX1, SNX13, SNX30, SOCS4, SOST, SOX7, SP1, SP6, SPATS2L, SPCS3, SPIN1, SPSB1, SPTBN4, SRL, SRRM4, SSH2, SSR1, SSTR1, ST3GAL1, STAMBP, STC2, STING1, STK10, STRADB, STRN, STX17, STX3, STX5, STX6, SYP, SYS1, SZRD1, TAF7L, TAOK1, TBC1D22B, TBC1D30, TCERG1, TCF7, TENM1, TENT5C, TGIF2, TIMM13, TLL1, TMEM115, TMEM121B, TMEM151B, TMEM161B, TMEM165, TMEM216, TMEM40, TMEM50B, TMEM9, TMEM92, TMTC1, TNFRSF19, TNFSF9, TNKS, TNS1, TOMM34, TOP1, TP53INP1, TRIB3, TRIM66, TRIM68, TRPC4AP, TRPM6, TSC22D3, TSHZ1, TSHZ2, TSPAN14, TSPAN33, TTC17, TTC9C, TXNDC12, UBFD1, UBN2, UCK2, UQCC1, USF3, USP2, UTP25, VAV1, VCPIP1, VGLL3, VPS37D, VSTM4, VTI1A, VXN, WDTC1, WIZ, WNT4, WSCD1, WTAP, XYLT1, YBX2, YOD1, ZBTB44, ZCCHC14, ZCCHC24, ZDHHC18, ZER1, ZMAT3, ZMYM3, ZNF217, ZNF22, ZNF24, ZNF264, ZNF286A, ZNF395, ZNF532, ZNF572, ZNF654, ZNF697, ZNF710, ZNF740, ZNF805, ZSCAN30, ZXDA, ZXDB, ZXDC

Column: 1471-2164-15-181-S7.XLSX-bta-miR-99b_target_genes-bta-miR-99b_target_genes_56_highly_predicted_genes
Genes (56): ADCY1, AGO2, AP1AR, BAZ2A, BMPR2, CAMTA1, CEP85, CLDN11, CTDSPL, CYP26B1, DENND2B, DESI2, EPDR1, FGFR3, FZD5, FZD8, GRHL1, HES7, HOXA1, HS3ST2, HS3ST3B1, ICMT, IGF1R, INSM1, KBTBD8, KDM6B, LRRC8B, MBNL1, MTMR3, MTOR, NIPBL, NOX4, NXF1, PI15, PPFIA3, PPP1CB, PPP3CA, RAVER2, RMND5A, RRAGD, SETD1B, SLC44A1, SMARCA4, SMARCA5, SMARCD1, ST6GALNAC4, TAOK1, THAP2, TMEM135, TRIB1, TRIB2, TTC39A, ZBTB7A, ZNF197, ZNRF2, ZZEF1
